Paper: PMC5762365 (part 10 of 13)
Gene lists read by software from the paper's tables and supplementary files (Rummagene). Names were converted to human gene symbols, whatever the organism studied; row order is not kept.

Column: oncotarget-08-111866-s003.xlsx-sk_liver_cancer-Genes_in_dataset
Caption: (cancer over primary) which are involved in cancer and invasiveness and reverses these differences (**Supplementary Table 6**)
Genes (2199): AARS1, AARS2, ABCA3, ABCA5, ABCB6, ABHD16A, ABHD8, ABI2, ABI3BP, ABL2, ACAA1, ACAA2, ACAP1, ACBD5, ACCS, ACOX1, ACSM3, ACTN4, ACTR3, ACTR5, ADAM17, ADAMTS1, ADAMTS10, ADAMTS6, ADCY3, ADD2, ADGRE1, ADGRG1, ADGRL2, ADM, ADNP, ADNP2, ADPRHL1, ADRA2C, ADRB2, AEBP2, AFAP1, AFAP1L2, AFDN, AFF3, AFF4, AFG2A, AFG2B, AFMID, AFP, AFTPH, AGAP1, AGAP3, AGBL2, AGER, AGFG1, AGO1, AGPAT2, AGPS, AGTPBP1, AGTR1, AHCYL1, AHNAK, AHNAK2, AHRR, AIFM1, AIFM2, AJAP1, AKAP8, AKR1B1, AKT1S1, AKT3, ALAD, ALB, ALCAM, ALDH18A1, ALDH3A2, ALG10, ALG10B, ALPK1, ALPL, ALS2CL, AMFR, AMMECR1, AMN1, AMOTL2, ANAPC13, ANAPC2, ANK1, ANKRD1, ANKRD13C, ANKRD28, ANKRD44, ANKRD50, ANKRD55, ANKRD6, ANLN, ANO10, ANO4, ANPEP, ANTXR1, ANTXR2, ANXA1, ANXA5, AP1B1, AP1S1, AP3B1, AP3M2, AP3S1, AP4M1, APBB1IP, APOA2, APOBEC3B, APOBEC3D, APOBEC3G, APOE, APPL1, AQR, ARF4, ARFGAP3, ARFIP2, ARHGAP10, ARHGAP11A, ARHGAP12, ARHGAP19, ARHGAP21, ARHGAP22, ARHGAP24, ARHGAP32, ARHGAP33, ARHGAP35, ARHGAP5, ARHGDIB, ARHGEF10L, ARHGEF19, ARHGEF39, ARHGEF40, ARHGEF9, ARID1A, ARID2, ARL13B, ARL2, ARL4C, ARL5B, ARMC10, ARMC9, ARMCX1, ARMCX2, ARPC2, ARRB1, ARRDC3, ARV1, ASAH1, ASB9, ASPSCR1, ASXL1, ATAD3B, ATAD5, ATF2, ATF3, ATF6, ATF6B, ATG13, ATG2B, ATG4C, ATG7, ATL2, ATL3, ATP11B, ATP2A2, ATP2B1, ATP6AP1, ATP6V0A2, ATP6V1E1, ATP8B3, ATR, ATRIP, ATRX, ATXN2, ATXN2L, ATXN7L3, AXL, AZIN1, B2M, B3GALNT1, B3GALT6, B3GNT2, B4GALNT4, B4GAT1, BABAM2, BAK1, BAMBI, BARD1, BASP1, BAZ1B, BBS2, BBS5, BCAM, BCAR3, BCAS3, BCAT1, BCCIP, BCDIN3D, BCHE, BCKDK, BCL2, BCL6, BCL7A, BCOR, BDNF, BDP1, BECN1, BEX4, BEX5, BHLHE40, BID, BIN1, BIRC2, BIRC6, BLOC1S5, BLTP3A, BLTP3B, BLVRA, BNC1, BORCS6, BPGM, BPNT1, BRAF, BRAT1, BRCA1, BRD1, BRD2, BRD8, BRD9, BRIP1, BRMS1, BRSK1, BST2, BTAF1, BTBD3, BTN2A1, BYSL, BZW1, C12orf43, C12orf56, C18orf54, C19orf44, C1QL1, C1R, C1orf216, C1orf35, C1orf52, C21orf58, C4orf46, C5orf22, C5orf34, C8orf58, C9orf78, CA9, CABLES1, CABYR, CACNB3, CACNG6, CACNG8, CAD, CALCOCO2, CALHM2, CALR, CAMK2N1, CAMK4, CAMKK2, CANT1, CAPN2, CAPRIN1, CAPZA1, CASP1, CASP4, CAST, CASTOR1, CATSPER1, CAVIN2, CAVIN3, CBFB, CBL, CBR1, CBR3, CBX5, CBY1, CCBE1, CCDC112, CCDC126, CCDC15, CCDC18, CCDC40, CCDC57, CCDC8, CCDC80, CCDC86, CCDC88A, CCL2, CCN2, CCNG1, CCNG2, CCNY, CCRL2, CCSER2, CCT6A, CD151, CD276, CD44, CD47, CD63, CD70, CDC25A, CDC42BPA, CDC42EP2, CDC42EP3, CDC7, CDC73, CDCA7L, CDH13, CDH18, CDH4, CDIN1, CDK13, CDK16, CDK17, CDK19, CDK3, CDK5RAP1, CDKN2D, CELSR3, CENPE, CENPI, CENPK, CENPL, CENPP, CENPU, CEP120, CEP128, CEP295, CEP44, CEP70, CEP72, CEP78, CEP83, CEP89, CEP97, CERS5, CFAP20DC, CFAP298, CFAP36, CFAP97, CFL1, CHAC1, CHAMP1, CHEK1, CHIC1, CHMP1A, CHRDL1, CHRNA5, CHST11, CHST14, CHST7, CIAO3, CIITA, CIP2A, CISD1, CIT, CKAP2, CKAP2L, CLASP2, CLDN10, CLDN7, CLIP1, CLMP, CLP1, CLPB, CLTA, CLTCL1, CMAS, CMIP, CMTM4, CMTR1, CNNM1, CNOT10, CNOT3, CNRIP1, CNTLN, CNTNAP3, CNTRL, COG1, COG4, COG5, COL13A1, COL3A1, COL4A1, COL5A1, COL5A2, COL6A2, COL6A3, COL7A1, COLEC10, COMT, COPRS, COQ10A, COQ4, CORO1C, COXFA4L3, CPNE2, CPNE8, CPPED1, CPQ, CPS1, CPSF1, CPT2, CPTP, CRACR2A, CREB3, CREB3L1, CREB3L2, CREBRF, CREM, CRISPLD2, CRKL, CRLF1, CRTC2, CRY1, CSNK1A1, CSRP2, CST3, CST7, CSTB, CSTF1, CSTF2T, CSTF3, CTBP2, CTBS, CTCF, CTDSP2, CTDSPL, CTDSPL2, CTSA, CTSD, CTSH, CTSL, CTSZ, CUEDC1, CUL2, CUL7, CUX1, CXCL1, CYB561, CYB561D2, CYB5R4, DAG1, DARS1, DAXX, DBNDD2, DCAF1, DCAF10, DCAF13, DCAF16, DCAF4, DCAF6, DCDC2, DCHS1, DCK, DCLK1, DCLK2, DCLRE1C, DCTD, DCTN1, DCTN2, DDX21, DDX31, DDX41, DDX50, DDX56, DDX60, DDX60L, DEK, DENND11, DENND2D, DENND4C, DENND5B, DERL3, DESI2, DFFA, DFFB, DGCR2, DGKZ, DHFR, DHRS3, DHRS7, DHTKD1, DHX15, DHX32, DHX37, DHX38, DHX8, DIAPH2, DIAPH3, DIMT1, DIPK2A, DIS3L2, DKK3, DLC1, DNA2, DNAAF9, DNAH11, DNAH14, DNAJA1, DNAJB1, DNAJB5, DNAJC11, DNAJC13, DNAJC18, DNAJC2, DNAJC6, DNAJC7, DNASE2, DNER, DNM1L, DNMBP, DNMT1, DNMT3B, DOCK1, DOCK10, DOCK2, DOCK4, DOCK5, DOCK7, DOCK9, DOK1, DOP1B, DPCD, DPF3, DPH2, DPP9, DPY19L1, DPY19L4, DRAM1, DRAP1, DRC9, DSEL, DSP, DTL, DTNB, DTX2, DUS1L, DUSP3, DUSP5, DUSP7, DVL2, DYNLRB1, DYRK3, DYSF, E2F7, E2F8, E4F1, EBI3, ECHS1, ECSIT, ECT2, EDA, EDARADD, EDC4, EDRF1, EEFSEC, EFEMP1, EFEMP2, EFHC1, EFNB2, EGFR, EGLN1, EGLN2, EHD3, EHD4, EHMT1, EIF1AD, EIF2AK1, EIF2B4, EIF3A, EIF3B, EIF3G, EIF4E, EIF4E2, EIF4G2, EIF4G3, ELK3, ELK4, ELMOD3, ELOVL2, ELOVL5, ELOVL7, ELP1, EMC1, EMC3, EMC7, EML3, EMP1, ENAH, ENDOV, ENG, ENO2, ENOSF1, ENOX2, ENTPD7, ENTR1, EP400, EPB41L2, EPB41L4A, EPB41L4B, EPHA2, EPHB1, EPHB2, EPHX1, EPRS1, EPS15L1, ERAL1, ERBIN, ERC2, ERCC1, ERCC2, ERCC3, ERCC6, ERCC6L2, ERI2, ERMP1, ERRFI1, ESCO1, ESCO2, ESPL1, ESRRA, ESS2, ESYT1, ESYT2, ETFA, ETS1, ETV1, EVA1A, EVA1B, EVA1C, EVI2A, EXO1, EXOC4, EXOSC10, EXT1, EYA3, EZH2, EZR, F8, FADD, FAM111B, FAM114A2, FAM120A, FAM167A, FAM171A1, FAM20C, FAM229B, FAM241A, FAM50B, FAM81A, FAM89B, FANCD2, FANCI, FANCL, FARP1, FASTKD1, FASTKD4, FASTKD5, FAT4, FBN2, FBXL13, FBXL19, FBXO11, FBXO21, FBXO22, FBXO3, FBXO34, FBXO42, FBXO45, FBXO8, FBXW8, FCSK, FDX2, FDXR, FECH, FEM1A, FER, FGF2, FGF5, FGFR1OP2, FGFRL1, FGGY, FHIP2A, FHL1, FHOD1, FHOD3, FIG4, FIGN, FIGNL1, FKBP1B, FKBP5, FKBP9, FLG, FLI1, FLNB, FMN2, FMNL2, FMNL3, FN1, FNBP1, FNBP4, FOCAD, FOS, FOSL1, FOXC1, FOXD1, FOXE1, FOXF2, FOXJ2, FOXJ3, FOXK2, FOXO3, FRMD4A, FRMD4B, FRMD5, FSD1, FSTL1, FTSJ3, FUS, FUZ, FZD7, G2E3, G3BP1, GABARAP, GABBR1, GABPA, GABRA3, GAD1, GALC, GALNT11, GALNT14, GANAB, GART, GAS2L1, GAS2L3, GAS6, GATA3, GATA4, GBP1, GCFC2, GCLM, GEMIN4, GEN1, GFRA1, GGT7, GHDC, GID4, GINM1, GINS4, GIPC1, GLA, GLB1, GLCE, GLE1, GLG1, GLMN, GLMP, GLRB, GLYR1, GMEB1, GMPPB, GNA12, GNA13, GNAI1, GNAL, GNAO1, GNG12, GORAB, GORASP2, GOSR2, GPATCH2, GPATCH8, GPD1L, GPD2, GPR108, GPSM2, GPX7, GRAMD1A, GRB10, GRB14, GREM1, GRINA, GSDME, GSE1, GSK3A, GSPT2, GSTCD, GSTP1, GTF2H1, GTF3C2, GTF3C6, GTPBP2, GTPBP3, GULP1, GXYLT1, GYPC, H2AC25, H2AJ, H4C8, H6PD, HADHB, HARS1, HARS2, HAS3, HASPIN, HAUS3, HAUS6, HAVCR1, HCFC1, HDAC3, HDGF, HDGFL3, HEATR1, HEATR5B, HECTD3, HECW2, HELQ, HENMT1, HERC4, HERC5, HES1, HEXIM1, HEYL, HIGD1A, HIGD2A, HILPDA, HIPK1, HIPK2, HLA-A, HLA-B, HLA-C, HLA-DPA1, HLA-DPB1, HLA-DRA, HLA-DRB1, HLA-DRB5, HLA-E, HM13, HMBOX1, HMGA1, HMGXB4, HMSD, HNRNPH1, HNRNPLL, HNRNPUL1, HOXA10, HOXA11, HOXA4, HOXC10, HOXC6, HP1BP3, HPS6, HRAS, HROB, HS1BP3, HSD3B7, HSPA13, HSPA4, HTATIP2, HTR7, HTRA1, HUWE1, HYAL2, HYLS1, HYOU1, ICE2, ID1, ID2, IDH3B, IER2, IER5, IFI16, IFI44, IFIT3, IFITM2, IFITM3, IFNGR2, IFRD1, IFRD2, IFT122, IFT74, IFT80, IFT81, IGF2BP3, IL10RB, IL17RC, IL1A, IL1B, IL1RAPL1, IL27RA, IL31RA, IL6, IL7R, ILF3, ILK, IMMP2L, INA, INCENP, INHBA, INO80, INPP1, INPP4B, INPP5A, INPP5B, INTS10, INTS11, INTS5, INTS6L, INTS7, IP6K1, IPO7, IPO8, IPO9, IQCK, IQGAP1, IQGAP3, IQSEC2, IRF2BP2, IRF7, IRS2, ISG15, ITCH, ITGA3, ITGA4, ITGA6, ITM2B, ITPR2, ITPR3, IVNS1ABP, JADE1, JAG2, JUN, KANSL1L, KAT7, KATNA1, KBTBD3, KBTBD6, KCNC4, KCNMA1, KCNN4, KCNQ5, KCTD12, KCTD2, KDELR2, KDELR3, KDM2B, KDM4A, KDM4C, KDM5A, KDM6B, KEAP1, KHDRBS3, KHSRP, KIAA0408, KIAA0586, KIAA1328, KIAA1549L, KIAA1958, KIDINS220, KIF13A, KIF14, KIF18B, KIF21A, KIF2A, KIF3C, KIF4B, KIF5B, KIRREL1, KIRREL2, KISS1, KLF4, KLHDC8B, KLHL15, KLHL22, KMT2C, KNL1, KNTC1, KPNA4, KPNB1, KRABD3, KRAS, KRI1, KRR1, KRT10, KRT18, KRT19, KRT34, KRT8, KTI12, KYAT1, L2HGDH, LAGE3, LAMA1, LAMC2, LANCL1, LANCL2, LARP1, LARP4, LARP7, LARS1, LARS2, LCAT, LCOR, LDLRAD3, LDLRAP1, LDOC1, LEF1, LETM2, LGALS1, LGALS3BP, LHFPL6, LHPP, LIG3, LIMA1, LIMD1, LIMD2, LLGL1, LMAN2L, LMBRD2, LMTK2, LNPK, LOX, LPCAT2, LPIN1, LPIN2, LRBA, LRFN3, LRFN4, LRIG2, LRIG3, LRPAP1, LRRC20, LRRC27, LRRC37B, LRRC75B, LRRC8B, LRRC8D, LRRCC1, LRRFIP1, LRRFIP2, LRRK1, LSM14A, LTBP1, LTBR, LTO1, LTV1, LY6E, LY6G5B, LYN, LYPD6B, LYPLA2, LYSET, LZTS2, MACIR, MACO1, MAEA, MAGEE1, MAGEH1, MAMDC2, MAMLD1, MAN1A1, MAN1B1, MAN2A1, MANEAL, MAOA, MAP1B, MAP1LC3A, MAP2K1, MAP3K4, MAP3K7, MAP4, MAP4K2, MAP4K4, MAP7D3, MAP9, MAPK14, MAPK8IP2, MARCHF6, MARCKSL1, MARK3, MASTL, MATR3, MAVS, MB21D2, MBNL2, MBTPS2, MCM10, MCM4, MCOLN1, MCPH1, MCUB, MDK, MDM4, ME1, ME2, ME3, MECOM, MECR, MED12, MED13L, MED14, MED15, MED31, MEGF6, MEIOC, MEIS2, MESD, MEST, METTL16, METTL2B, METTL3, MEX3A, MEX3B, MEX3C, MFAP1, MFHAS1, MFSD6, MGAT1, MIA, MIB1, MICAL3, MIER1, MIMS1, MKI67, MKKS, MLF1, MLH3, MLKL, MLLT1, MME, MMGT1, MMP16, MMP17, MMP2, MNMIP1, MNS1, MNT, MOCS1, MOCS3, MOK, MORC4, MORN1, MORN4, MOSPD2, MOXD1, MPHOSPH10, MPP4, MPV17, MRE11, MRGPRF, MRPL18, MRPS10, MSH3, MSH5, MSI2, MSN, MT1E, MT1F, MT1X, MTA1, MTCH1, MTHFD2L, MTMR12, MTMR4, MTNAP1, MTR, MTREX, MTX3, MXD3, MXI1, MXRA8, MYD88, MYEF2, MYH10, MYH9, MYO1B, MYO1C, MYOF, MYPN, N4BP2L2, NABP2, NAF1, NAGK, NAGLU, NAGPA, NALCN, NALF2, NAP1L3, NARF, NAV2, NCAPD2, NCAPD3, NCBP2, NCBP3, NCKIPSD, NCLN, NCOA6, NDC1, NDRG3, NDST2, NDUFA8, NDUFS2, NDUFV3, NECAB1, NECAP2, NEIL3, NEK1, NENF, NEU1, NEU3, NF2, NFATC2IP, NFATC4, NFIB, NFKBID, NFS1, NFYA, NHERF1, NHLRC1, NIBAN1, NID1, NINL, NIPA2, NIPAL4, NIT1, NLRC5, NLRP3, NMNAT1, NMNAT2, NMT1, NNMT, NOC3L, NOCT, NOG, NOL10, NOL9, NOM1, NOP16, NPAS2, NPEPPS, NR1H2, NR1H3, NR3C1, NRDC, NREP, NSD2, NSD3, NSMAF, NSUN2, NSUN6, NT5DC1, NT5DC3, NTRK3, NUAK1, NUAK2, NUB1, NUDT14, NUP107, NUP153, NUP160, NUP188, NUP210, NUP58, NUP62, NUSAP1, NXF1, NXN, OAS2, ODAD2, ODF2, OGDH, OLFM1, OLFML3, ORC2, ORC4, OSBPL1A, OSBPL3, OSBPL5, OSBPL8, OSCAR, OSR1, OSTF1, OXR1, P2RY11, P3H2, PABIR1, PABIR3, PABPC3, PACRGL, PAF1, PAFAH1B1, PAK2, PALM2AKAP2, PANK3, PAOX, PAPOLA, PAPPA, PAPSS1, PAQR3, PAQR7, PARD3, PARL, PARP11, PARP16, PARP2, PARP8, PARVA, PARVB, PASK, PAWR, PAXIP1, PAXX, PBX2, PBX3, PCDH9, PCDHB14, PCDHB5, PCDHB6, PCDHGC3, PCF11, PCNT, PCNX2, PCYOX1L, PDCD1LG2, PDE1C, PDE6B, PDGFC, PDHX, PDIA6, PDK2, PDLIM2, PDLIM7, PDP1, PDPR, PEF1, PER1, PES1, PET100, PEX1, PEX13, PEX26, PEX6, PFN1, PGAP4, PGBD3, PGS1, PHF10, PHF20, PHF21B, PHF3, PHF6, PHF7, PHF8, PHIP, PHKA1, PHLDA1, PHLDB2, PHLDB3, PI4KA, PI4KB, PID1, PIEZO2, PIGN, PIGS, PIK3R2, PIP4K2A, PITX1, PJA2, PKD1, PKP4, PLAAT1, PLAAT3, PLAC8, PLCB2, PLCB3, PLCE1, PLEK2, PLEKHA5, PLEKHF2, PLEKHM1, PLEKHO2, PLGRKT, PLK4, PLP2, PLPBP, PLPP2, PLS1, PLXNB3, PMAIP1, PMPCA, PMS1, PNKD, PNMA2, POGK, POLD3, POLG, POLL, POLM, POLQ, POLR2A, POLR3C, POLR3E, POR, POSTN, POU2F1, POU3F2, PPARD, PPHLN1, PPIC, PPID, PPIE, PPIF, PPIL4, PPM1B, PPM1H, PPP1CA, PPP1CB, PPP1R11, PPP1R12A, PPP1R13L, PPP1R15A, PPP1R15B, PPP1R16A, PPP1R26, PPP1R3C, PPP1R9A, PPP2CB, PPP2R2C, PPP2R5C, PPP3CB, PPP3R1, PPP4R1, PPP4R4, PPRC1, PPTC7, PPWD1, PQBP1, PRAME, PRCC, PRCP, PRDM4, PRDX2, PREP, PREPL, PREX1, PRIM2, PRKAA2, PRKAR1A, PRKCA, PRKCE, PRKCH, PRKCZ, PRNP, PROS1, PROSER3, PRPF18, PRPF4, PRR5, PRR5L, PRTFDC1, PSCA, PSEN2, PSMB2, PSMB5, PSMC2, PSMC3IP, PSMD5, PSMD7, PSMD9, PSME2, PSTPIP2, PTBP1, PTBP2, PTGES2, PTGFR, PTGIR, PTGR3, PTHLH, PTK2, PTK7, PTOV1, PTP4A2, PTPN14, PTPRA, PTPRB, PTPRF, PTPRG, PTPRH, PTPRR, PTX3, PUF60, PUS3, PUS7, PXDN, PXDNL, PXMP4, PYCARD, PYCR3, PYGB, PYGO1, QKI, QSER1, R3HCC1L, R3HDM1, R3HDM2, RAB10, RAB27B, RAB29, RAB31, RAB34, RAB3GAP2, RAB3IL1, RAB5IF, RAB9A, RABEP1, RABGEF1, RACGAP1, RAD51AP1, RAD51B, RAD51C, RAD54B, RADX, RAE1, RALA, RAP2A, RAP2B, RAP2C, RARB, RARG, RARS1, RASGRF1, RASSF7, RB1, RBL1, RBM12, RBM15, RBM27, RBM38, RBM6, RBM7, RBPJ, RBPMS, RCAN1, RCE1, RCN3, RDH13, RECK, RFESD, RFT1, RFTN1, RFX2, RFX7, RGS4, RHBDD2, RHBDD3, RHOC, RHOT2, RILP, RILPL1, RIN2, RIN3, RIOX2, RLF, RLIG1, RLIM, RNF103, RNF145, RNF2, RNF20, RNF214, RNF41, RNF7, RNGTT, RNH1, RNMT, RNPS1, ROGDI, RPAP2, RPH3AL, RPL22, RPN1, RPP40, RPRD2, RPS6KA1, RPS6KA5, RPS6KB1, RPS6KB2, RPS6KC1, RPUSD1, RRAGD, RRN3, RRP9, RRS1, RSF1, RSRC1, RTF2, RTKN, RTKN2, RTL5, RTL8A, RTL8B, RTN4, RUNX3, RUSC1, RXYLT1, S100A2, S100PBP, S1PR1, SACS, SAFB2, SAMD3, SAMD9L, SAP30BP, SARNP, SARS2, SASS6, SAT2, SATB2, SAV1, SAXO6, SCAMP1, SCAMP3, SCAP, SCAPER, SCFD1, SCG5, SCLY, SCMH1, SCML1, SCO1, SCP2, SCPEP1, SDC4, SDHAF2, SDK1, SDR39U1, SDSL, SEC14L1, SEC23IP, SEC24B, SEC61A1, SEC61G, SEC63, SECTM1, SEH1L, SEL1L, SELENOM, SEMA3D, SEMA4C, SEMA4G, SENP1, SENP7, SEPTIN6, SERPINA1, SERPINB2, SERPINB7, SERTAD1, SERTAD2, SERTAD4, SESN2, SETD2, SETD5, SETX, SF3B1, SFMBT1, SFRP1, SGMS1, SGO2, SGSM3, SGTB, SH2B1, SH2D4A, SH2D5, SH3KBP1, SH3TC2, SH3YL1, SHISA2, SHLD2, SHOX2, SHPRH, SHQ1, SHTN1, SIL1, SIN3A, SIRT2, SIRT5, SIX3, SIX4, SIX5, SKA1, SKA3, SKP1, SKP2, SLAIN1, SLC10A3, SLC12A9, SLC16A5, SLC17A5, SLC17A9, SLC18A3, SLC1A4, SLC20A2, SLC22A5, SLC23A2, SLC25A13, SLC25A14, SLC25A23, SLC25A24, SLC25A36, SLC25A4, SLC25A44, SLC27A1, SLC27A2, SLC27A4, SLC2A1, SLC2A3, SLC2A6, SLC30A1, SLC30A9, SLC35A4, SLC35C1, SLC35E4, SLC35F3, SLC38A1, SLC38A9, SLC39A3, SLC41A3, SLC44A2, SLC46A3, SLC52A2, SLC5A6, SLC61A1, SLC7A1, SLC7A11, SLC8A1, SLC9A6, SLC9B2, SLF1, SLF2, SLFN12, SLFN5, SLIT2, SLIT3, SLITRK6, SMAD5, SMARCA1, SMARCA2, SMARCB1, SMARCC1, SMC1A, SMC2, SMC4, SMCHD1, SMIM11, SMNDC1, SMPD4, SMYD5, SNAI2, SNAP25, SNAPC5, SNRPC, SNX15, SNX7, SOAT1, SORT1, SOWAHD, SOX13, SOX9, SP4, SPAG16, SPAG9, SPATS2L, SPECC1L, SPEN, SPIDR, SPIRE1, SPIRE2, SPMIP4, SPP1, SPR, SPRED2, SPRY2, SPRY4, SPTAN1, SPTBN1, SPTLC2, SPTSSA, SRD5A1, SREBF2, SRFBP1, SRGN, SRI, SRP68, SRPK1, SRPRA, SS18L1, SSBP2, SSBP3, SSH3, ST3GAL3, ST3GAL4, ST3GAL5, ST7, ST8SIA4, STAC, STAMBPL1, STC2, STEAP1B, STEAP3, STIL, STK17B, STK24, STK3, STK32B, STK4, STK40, STMN3, STRAP, STRBP, STX2, STYXL1, SUCO, SULT4A1, SUOX, SUZ12, SWAP70, SYMPK, SYNE2, SYNGAP1, SYNJ2BP, SYT9, SYVN1, TAF1A, TAF2, TAF4B, TAF5L, TARBP2, TARDBP, TARS2, TARS3, TASOR2, TASP1, TATDN2, TBC1D1, TBC1D12, TBC1D15, TBC1D31, TBC1D5, TBCK, TBKBP1, TBL1X, TBX2, TCERG1, TCF12, TCF20, TCF25, TCHP, TCN2, TCOF1, TDG, TDO2, TDRD3, TDRD7, TDRKH, TENT4A, TES, TESK1, TEX10, TEX2, TEX261, TEX264, TFCP2, TFIP11, TFPI, TGFB2, TGIF1, TGM2, THBD, THOP1, THRA, THRB, THSD1, THSD4, THUMPD2, THY1, TIAM1, TICRR, TIGD1, TIGD7, TIMELESS, TIMM17A, TIMM22, TJP1, TLCD5, TM2D3, TM9SF2, TM9SF3, TMCC1, TMCC3, TMCO1, TMED7, TMEM102, TMEM11, TMEM123, TMEM132A, TMEM143, TMEM161B, TMEM200A, TMEM200B, TMEM209, TMEM231, TMEM267, TMEM41B, TMEM42, TMEM59, TMEM67, TMEM69, TMEM98, TMEM9B, TMPO, TMT1B, TMTC4, TNFRSF10C, TNFRSF12A, TNFRSF14, TNFRSF1A, TNFRSF25, TNFSF12, TNFSF9, TNIP2, TNPO3, TOLLIP, TOMM34, TOP1, TOP6BL, TP53, TP53BP2, TPGS1, TPK1, TPM3, TPP2, TPR, TPRG1L, TRADD, TRAF4, TRAF7, TRAK1, TRAM1, TRAPPC9, TRDMT1, TRIAP1, TRIB2, TRIM26, TRIM27, TRIM33, TRIM4, TRIM44, TRIM59, TRIM6, TRIM69, TRIM7, TRIM8, TRIOBP, TRIP4, TRIP6, TRPC4AP, TRPS1, TSEN15, TSEN54, TSHZ1, TSKU, TSLIG3B, TSPAN13, TSPAN14, TSPAN31, TSPAN9, TSPYL1, TSPYL5, TSR3, TTC21B, TTC28, TTF1, TTF2, TTI1, TTK, TUBB6, TUBE1, TULP3, TUSC2, TUT1, TWIST1, TXNDC15, TXNDC5, TYK2, TYMP, TYRO3, UACA, UAP1L1, UBALD2, UBAP2L, UBASH3B, UBE2G2, UBE2J2, UBE2L6, UBE2Q2, UBE3A, UBE4B, UBL7, UBN2, UBOX5, UBQLN1, UBR1, UBR7, UBXN11, UBXN7, UGGT2, UGP2, ULBP1, UPF2, UPF3A, USF1, USP10, USP13, USP22, USP32, USP34, USP35, USP38, USP54, USP6NL, UST, UTP18, UTRN, UXS1, VANGL1, VCP, VEGFA, VEGFC, VGLL3, VMA22, VOPP1, VPS18, VPS26A, VPS35L, VPS45, VPS50, VPS51, VRK3, VSTM2L, VTI1B, VWA8, WARS1, WASF2, WDFY3, WDHD1, WDR24, WDR37, WDR45, WDR53, WDR54, WDR62, WDR7, WDR75, WDR76, WDR81, WDR82, WDR91, WIZ, WNT5B, WRAP73, WRN, XPNPEP1, XPO1, XPOT, XPR1, XRCC2, XRCC3, XXYLT1, XYLT2, YEATS2, YIPF1, YIPF3, YIPF5, YKT6, YTHDC1, YWHAB, YWHAG, YWHAQ, YWHAZ, ZBED11, ZBED4, ZBTB18, ZBTB26, ZBTB33, ZBTB45, ZBTB7B, ZBTB9, ZC3H10, ZC3H7A, ZC3HC1, ZCRB1, ZDHHC3, ZDHHC6, ZEB1, ZEB2, ZFAND3, ZFHX3, ZFP36L1, ZFP62, ZFYVE21, ZGPAT, ZKSCAN1, ZKSCAN8, ZMAT5, ZMPSTE24, ZNF101, ZNF112, ZNF121, ZNF133, ZNF134, ZNF138, ZNF177, ZNF184, ZNF185, ZNF195, ZNF207, ZNF225, ZNF226, ZNF248, ZNF266, ZNF268, ZNF280C, ZNF292, ZNF300, ZNF302, ZNF318, ZNF331, ZNF335, ZNF343, ZNF345, ZNF358, ZNF362, ZNF395, ZNF426, ZNF428, ZNF430, ZNF432, ZNF445, ZNF473, ZNF480, ZNF485, ZNF500, ZNF527, ZNF529, ZNF530, ZNF548, ZNF557, ZNF558, ZNF559, ZNF567, ZNF568, ZNF569, ZNF579, ZNF585B, ZNF594, ZNF609, ZNF614, ZNF615, ZNF620, ZNF622, ZNF644, ZNF654, ZNF664, ZNF668, ZNF70, ZNF700, ZNF714, ZNF721, ZNF75A, ZNF780B, ZNF800, ZNF804A, ZNF821, ZNF875, ZNHIT2, ZRANB3, ZRSR2, ZUP1, ZWILCH, ZXDB

Column: oncotarget-08-111866-s003.xlsx-sk_proliferation-gene_id
Caption: (cancer over primary) which are involved in cancer and invasiveness and reverses these differences (**Supplementary Table 6**)
Genes (287): ABCB6, ABL2, ACTN4, ADAM17, ADM, AFAP1, AFP, AGTR1, AKT1S1, AKT3, ALCAM, ANXA1, ARL2BP, ARRDC3, ARTN, ASAH1, ATF2, ATF3, ATG7, ATR, AXL, BAK1, BARD1, BCAR3, BCCIP, BCL2, BCL6, BDNF, BECN1, BID, BIN1, BIRC2, BIRC6, BRAF, BRCA1, CA9, CABLES1, CALR, CAMK2N1, CASP1, CBL, CCDC88A, CCL2, CCN2, CCNG2, CD151, CD44, CDC16, CDC25A, CDH13, CDH4, CDK2AP1, CDKN2D, CHEK1, CIP2A, CISD1, CLIP1, CMIP, COL6A3, COPS8, CREG1, CREM, CRKL, CTBP2, CTCF, CTSD, CUL7, DCAF1, DDX21, DKK1, DKK3, DLC1, DNMT3B, DOK1, DPH1, DTL, DVL2, E2F8, E4F1, ECT2, EFEMP1, EGFR, EIF2AK1, EIF3A, EIF4E, ELK4, ELOVL7, EMP1, ENG, EPHA2, ERAL1, ERBIN, ERCC1, ERRFI1, ETS1, ETV1, EZH2, EZR, FADD, FDXR, FGF5, FGFRL1, FKBP5, FLI1, FN1, FOS, FOSL1, FOXC1, FOXO3, FUS, GAS6, GATA4, GLMN, HAS3, HDAC3, HDGF, HES1, HEXIM1, HIPK2, HMGA1, HOXC6, HRAS, HTATIP2, HUWE1, ID2, IFI16, IGF2BP3, IL1A, IL1B, IL6, ILF3, ILK, INHBA, INPP4B, IPO7, IQGAP1, IRS2, ITCH, ITGA6, JUN, KCNN4, KCTD12, KDM2B, KDM4C, KDM5A, KEAP1, KIDINS220, KIF13A, KISS1, KLF4, KRAS, KRT10, KRT8, LEF1, LGALS1, LLGL1, LOX, MAP1B, MAP2K1, MAP3K7, MAP4K4, MAPK14, MDK, MDM4, MECOM, MIA, MKI67, MMP2, MSH3, MXI1, NFATC4, NFIB, NFS1, NHERF1, NR1H2, NR1H3, NR3C1, NSD2, NUB1, OTUB1, PAFAH1B1, PBX3, PDGFC, PDP1, PFN1, PHF6, PHIP, PIP4K2A, POLK, POR, POSTN, PPARD, PPIF, PPP1R12A, PPP2R2C, PPP2R5C, PPT1, PRDX2, PRKAR1A, PRKCA, PRKCE, PRKCZ, PRPS2, PSCA, PSEN2, PSMC2, PTBP1, PTHLH, PTK2, PTPN14, PTPRF, PTPRG, PTPRR, RARB, RARG, RASGRF1, RB1, RBL1, RCE1, RHOC, RIOX2, RMI1, RNF2, RNF20, RNF41, RNF7, RPRD1B, RPS6KA1, RPS6KB1, RTKN, RUNX3, SBDS, SEC61G, SEL1L, SERPINB2, SFRP1, SGMS1, SIK1, SIRT2, SIX3, SKP2, SLC2A1, SLC7A11, SLFN5, SLIT3, SMARCB1, SOX9, SPP1, SPRY2, SPTAN1, STEAP3, STK24, STK3, STK4, STRAP, SUZ12, TARDBP, TASP1, TCF12, TDG, TES, TGFB2, TGM2, THBD, THRB, TIAM1, TMSB4X, TNFRSF1A, TOP1, TP53, TPP2, TRIB2, TSPO, TTF1, TUSC2, TWIST1, UBE2J2, UBE2M, VANGL1, VEGFA, WRN, YWHAG, YWHAQ, ZEB1, ZEB2, ZFAND3, ZNF668

Column: oncotarget-08-111866-s003.xlsx-sk_proliferation-Genes_in_dataset
Caption: (cancer over primary) which are involved in cancer and invasiveness and reverses these differences (**Supplementary Table 6**)
Genes (285): ABCB6, ABL2, ACTN4, ADAM17, ADM, AFAP1, AFP, AGTR1, AKT1S1, AKT3, ALCAM, ANXA1, ARL2BP, ARRDC3, ARTN, ASAH1, ATF2, ATF3, ATG7, ATR, AXL, BAK1, BARD1, BCAR3, BCCIP, BCL2, BCL6, BDNF, BECN1, BID, BIN1, BIRC2, BIRC6, BRAF, BRCA1, CA9, CABLES1, CALR, CAMK2N1, CASP1, CBL, CCDC88A, CCL2, CCN2, CCNG2, CD151, CD44, CDC16, CDC25A, CDH13, CDH4, CDK2AP1, CDKN2D, CHEK1, CIP2A, CISD1, CLIP1, CMIP, COL6A3, COPS8, CREG1, CREM, CRKL, CTBP2, CTCF, CTSD, CUL7, DCAF1, DDX21, DKK1, DKK3, DLC1, DNMT3B, DOK1, DPH1, DTL, DVL2, E2F8, E4F1, ECT2, EFEMP1, EGFR, EIF2AK1, EIF3A, EIF4E, ELK4, ELOVL7, EMP1, ENG, EPHA2, ERAL1, ERBIN, ERCC1, ERRFI1, ETS1, ETV1, EZH2, EZR, FADD, FDXR, FGF5, FGFRL1, FKBP5, FLI1, FN1, FOS, FOSL1, FOXC1, FOXO3, FUS, GAS6, GATA4, GLMN, HAS3, HDAC3, HDGF, HES1, HEXIM1, HIPK2, HMGA1, HOXC6, HRAS, HTATIP2, HUWE1, ID2, IFI16, IGF2BP3, IL1A, IL1B, IL6, ILF3, ILK, INHBA, INPP4B, IPO7, IQGAP1, IRS2, ITCH, ITGA6, JUN, KCNN4, KCTD12, KDM2B, KDM4C, KDM5A, KEAP1, KIDINS220, KIF13A, KISS1, KLF4, KRAS, KRT10, KRT8, LEF1, LGALS1, LLGL1, LOX, MAP1B, MAP2K1, MAP3K7, MAP4K4, MAPK14, MDK, MDM4, MECOM, MIA, MKI67, MMP2, MSH3, MXI1, NFATC4, NFIB, NFS1, NHERF1, NR1H2, NR1H3, NR3C1, NSD2, NUB1, OTUB1, PAFAH1B1, PBX3, PDGFC, PDP1, PFN1, PHF6, PHIP, PIP4K2A, POLK, POR, POSTN, PPARD, PPIF, PPP1R12A, PPP2R2C, PPP2R5C, PPT1, PRDX2, PRKAR1A, PRKCA, PRKCE, PRKCZ, PRPS2, PSCA, PSEN2, PSMC2, PTBP1, PTHLH, PTK2, PTPN14, PTPRF, PTPRG, PTPRR, RARB, RARG, RASGRF1, RB1, RBL1, RCE1, RHOC, RIOX2, RMI1, RNF2, RNF20, RNF41, RNF7, RPRD1B, RPS6KA1, RPS6KB1, RTKN, RUNX3, SBDS, SEC61G, SEL1L, SERPINB2, SFRP1, SGMS1, SIRT2, SIX3, SKP2, SLC2A1, SLC7A11, SLFN5, SLIT3, SMARCB1, SOX9, SPP1, SPRY2, SPTAN1, STEAP3, STK24, STK3, STK4, STRAP, SUZ12, TARDBP, TASP1, TCF12, TDG, TES, TGFB2, TGM2, THBD, THRB, TIAM1, TNFRSF1A, TOP1, TP53, TPP2, TRIB2, TSPO, TTF1, TUSC2, TWIST1, UBE2J2, UBE2M, VANGL1, VEGFA, WRN, YWHAG, YWHAQ, ZEB1, ZEB2, ZFAND3, ZNF668

Column: oncotarget-08-111866-s003.xlsx-sk_invasion-ID
Caption: (cancer over primary) which are involved in cancer and invasiveness and reverses these differences (**Supplementary Table 6**)
Genes (166): ABL2, ADAM17, ADAMTS1, ADGRE5, ADM, ADRB2, AFDN, AGER, AJAP1, AKT3, ALCAM, ANXA1, ARHGAP24, ARRDC3, ARTN, ATF3, AXL, B4GAT1, BCAR3, BCL2, BDNF, BRAF, BRCA1, CALR, CBX5, CCDC88A, CCL2, CCN2, CD151, CDC42BPA, CDH4, CLDN7, CREB3, CTBP2, CTSD, CTSH, CTSZ, DIAPH2, DIAPH3, DKK1, DKK3, DLC1, DNMBP, DNMT3B, DOCK1, DRAM1, DVL2, ECT2, EFEMP1, EGFR, EIF3A, ENAH, EPHA2, EPHB2, ETS1, ETV1, EZH2, EZR, FGF2, FHOD1, FN1, FOSL1, FOXC1, GATA3, GBP1, GFRA1, GIPC1, GNA12, GNAI1, GNAL, HAS3, HDAC3, HDGF, HEXIM1, HHEX, HMGA1, HTATIP2, HTRA1, ID1, ID2, IL6, ILF3, ILK, IQGAP1, IRS2, ITGA3, ITGA4, JUN, KDM5A, KDM6B, KEAP1, KISS1, KLF4, KRAS, KRT19, KRT8, LDLRAP1, LEF1, LGALS1, LIMA1, LOX, LYN, MAP3K7, MAP4K4, MAPK14, MIA, MMP16, MTA1, NF2, NFKBID, NHERF1, NSD2, NTRK3, NUAK1, PAPPA, PARVA, PARVB, PDLIM2, PI4KB, PLAAT3, PLGRKT, POSTN, POU3F2, PPIC, PPIF, PRKCA, PRKCE, PRKCZ, PTK2, PTP4A2, RALA, RECK, RHOC, RHOD, RPRD1B, RPS6KA1, RPS6KB1, RUNX3, SATB2, SDC4, SEL1L, SENP1, SERPINA1, SFRP1, SKP2, SLC2A1, SNAI2, SOX9, SPP1, SPRY2, SUZ12, TCF12, TGFB2, TIAM1, TJP1, TMSB4X, TP53, TWIST1, VANGL1, VCP, VEGFA, VEGFC, WASF2, WNT5B, ZEB1, ZEB2

Column: oncotarget-08-111866-s003.xlsx-sk_invasion-Genes_in_dataset
Caption: (cancer over primary) which are involved in cancer and invasiveness and reverses these differences (**Supplementary Table 6**)
Genes (165): ABL2, ADAM17, ADAMTS1, ADM, ADRB2, AFDN, AGER, AJAP1, AKT3, ALCAM, ANXA1, ARHGAP24, ARRDC3, ARTN, ATF3, AXL, B4GAT1, BCAR3, BCL2, BDNF, BRAF, BRCA1, CALR, CBX5, CCDC88A, CCL2, CCN2, CD151, CDC42BPA, CDH4, CLDN7, CREB3, CTBP2, CTSD, CTSH, CTSZ, DIAPH2, DIAPH3, DKK1, DKK3, DLC1, DNMBP, DNMT3B, DOCK1, DRAM1, DVL2, ECT2, EFEMP1, EGFR, EIF3A, ENAH, EPHA2, EPHB2, ETS1, ETV1, EZH2, EZR, FGF2, FHOD1, FN1, FOSL1, FOXC1, GATA3, GBP1, GFRA1, GIPC1, GNA12, GNAI1, GNAL, HAS3, HDAC3, HDGF, HEXIM1, HHEX, HMGA1, HTATIP2, HTRA1, ID1, ID2, IL6, ILF3, ILK, IQGAP1, IRS2, ITGA3, ITGA4, JUN, KDM5A, KDM6B, KEAP1, KISS1, KLF4, KRAS, KRT19, KRT8, LDLRAP1, LEF1, LGALS1, LIMA1, LOX, LYN, MAP3K7, MAP4K4, MAPK14, MIA, MMP16, MTA1, NF2, NFKBID, NHERF1, NSD2, NTRK3, NUAK1, PAPPA, PARVA, PARVB, PDLIM2, PI4KB, PIK3R2, PLAAT3, PLGRKT, POSTN, POU3F2, PPIC, PPIF, PRKCA, PRKCE, PRKCZ, PTK2, PTP4A2, RALA, RECK, RHOC, RHOD, RPRD1B, RPS6KA1, RPS6KB1, RUNX3, SATB2, SDC4, SEL1L, SENP1, SERPINA1, SFRP1, SKP2, SLC2A1, SNAI2, SOX9, SPP1, SPRY2, SUZ12, TCF12, TGFB2, TIAM1, TJP1, TP53, TWIST1, VANGL1, VCP, VEGFA, VEGFC, WASF2, WNT5B, ZEB1, ZEB2
